Paper: PMC13784119
Gene lists read by software from the paper's tables and supplementary files (Rummagene). Names were converted to human gene symbols, whatever the organism studied; row order is not kept.

Column: es6c02821_si_001.pdf-1-Unnamed_0
Genes (10): HMBS, MMP1, IL6, IL1B, IL24, CYP1B1, CYP1A1, HPRT1, ADAM11, AHRR

Column: es6c02821_si_001.pdf-3-DET1
Genes (15): NKD2, CES1, OR10A5, CYP1A1, MMP1, BBOX1, IL24, ADAM11, TTC16, HSD17B2, CNIH2, SPDYE17, DET1, SYNGAP1, IL1B

Column: es6c02821_si_001.pdf-4-List_of_Genes_from_Smoldering_fresh_BBP
Genes (5): HSD17B2, IL24, MMP1, SERPINB2, CYP1A1

Column: es6c02821_si_001.pdf-5-NPTX1
Genes (14): PRR15L, CYP1A1, NPTX1, IL24, KRT34, CRCT1, HSD17B2, MMP1, BBOX1, NKD2, IL1B, SPOCD1, AHRR, SERPINB2
